Paper: PMC11811132 (part 1 of 6)
Source: Rummagene, which extracts columns of genes from supplementary tables. Genes are given as human symbols even where the study used another organism, and not in the table's order.

Column: 41598_2025_89334_MOESM1_ESM.xlsx-NPC-node1; 41598_2025_89334_MOESM1_ESM.xlsx-NPC-node2
Genes (321): ABCA1 ABCB1 ACOX1 ACSS1 ACVR2B ADAMTS14 ADAMTS3 ADAMTSL1 ADGRA2 ADGRG6 ADM AGPAT3 AHNAK ALPL ANGPTL4 ANXA11 ANXA2 ASAH1 ASS1 AXL B2M B3GALT2 BAMBI BATF3 BCL6 BHLHE40 BHLHE41 BMPR2 CACNA1D CACNA2D1 CACNB2 CACNG8 CADM1 CALCRL CAMK2D CAPN1 CAPNS1 CASP4 CAV1 CAV2 CAVIN1 CBX2 CCL2 CCND1 CD44 CDC7 CDCP1 CDH23 CDKN1A CDKN2A CDKN2B CFH CHL1 CHPF CHPT1 CHRNA1 CHST2 CNTNAP2 COL14A1 COL1A1 COL22A1 COL24A1 COL2A1 COL4A1 COL4A4 COL5A1 COL5A2 COL6A2 COL8A1 COL9A1 CPT1A CRABP1 CRTAP CTNNA2 CTSB CYP26A1 DEGS1 DES DKK1 DSCAM EFEMP2 EFNA5 EHD2 ENC1 ENDOD1 EPB41 EPHA5 ERC1 ETS1 F2R FBLIM1 FERMT2 FHL2 FLG FLNC FOSB FOSL2 FRMD6 FURIN FUT1 FZD5 GAD1 GADD45A GADD45B GALNT12 GALNT6 GBP2 GDF6 GJA1 GLCE GLUL GNG12 GNPTAB GPC6 GPD1L GRIA1 GRK3 HBEGF HEPH HEXB HGD HK1 HPDL HS3ST4 HSPB1 ICAM1 IFITM1 IFITM3 IGFBP5 IL10RB IQGAP1 IRF1 IRF9 IRS2 ITGA3 ITGA4 ITGAV ITGB3 ITGBL1 JUNB KAT2B KCNC1 KCNIP1 KREMEN1 L1CAM LAMA1 LAMA4 LAMB1 LAMC2 LGALS3 LGR4 LHX2 LIF LIMS1 LIN28A LINGO1 LMNA LOX LOXL2 LPCAT2 LRP10 LRP2 LRRC4 LRRC7 LRRTM2 LTBP4 MAP2K6 MAP3K20 MAP3K5 MAP3K6 MAPK10 MCAM MCM2 MDK ME1 MEF2C MEIS2 MFAP2 MICA MLC1 MMP14 MSTN MUC12 MVP MYOF NCAN NCOR2 NEFL NF2 NFATC1 NFE2L2 NFIC NGFR NHERF2 NID1 NKX2-1 NNMT NQO1 NR1H4 NR3C1 NRG1 NRG3 NRK NRXN3 NTN1 NTNG1 NTRK2 NTRK3 OAT OGN OPTN P3H2 P4HA2 PARP4 PAX5 PAX8 PBX1 PCDH15 PFKP PIK3CD PIP5K1B PLAAT3 PLAT PLAU PLCB1 PLCH1 PLOD1 PLOD2 PLOD3 PLXNA4 PLXNB3 PLXNC1 PLXND1 PMP22 POU2F1 PPARGC1A PRKCD PRNP PROS1 PTBP2 PTPN13 PVR RARG RENBP RGMA RGMB RGS1 RGS16 RGS4 RHOC RIMS1 ROBO1 RRAS RSU1 RUNX1 RUNX1T1 RUNX2 S100A10 S100A11 S100A4 S100A6 SALL2 SALL4 SCML2 SDC1 SDCBP SEMA3D SEMA3E SEMA3F SEMA4D SEMA5B SEMA7A SERPINB6 SERPINE1 SGMS2 SH3BP5 SLC2A1 SLC40A1 SP100 SPP1 SQSTM1 ST3GAL1 ST3GAL5 ST6GALNAC3 STAT3 STAT6 STON2 SYT1 TAGLN2 TFAP2C TFRC TGFB1 TGFB1I1 TGFB2 TGFBI TGFBR2 THBS2 THSD1 THSD4 THY1 TIMELESS TIMP1 TIMP2 TNC TNFRSF1A TNS2 TRADD TRIM24 TRIM71 TWIST1 TYK2 VAV3 VIM VLDLR WNT2B WNT3 WWTR1 XYLT1 ZBTB16 ZBTB7B ZC3HAV1

Column: 41598_2025_89334_MOESM1_ESM.xlsx-Neurons-node1; 41598_2025_89334_MOESM1_ESM.xlsx-Neurons-node2
Genes (664): ABCC8 ACAA2 ACTL6A ACTL6B ACVR2B ADAP1 ADCY1 ADCY5 ADCYAP1 ADD2 ADGRB1 ADNP AFDN AGAP2 AGPAT2 AHI1 AKR1C1 AKR1C2 AKR7A2 ALG5 AMER1 AMPH ANGPTL4 ANK1 ANK2 ANK3 ANKS1B ANXA1 ANXA5 AP1S2 APBA1 APBB1 APC2 APLP1 APOBEC3G APRT ARHGAP35 ARHGDIG ARHGEF11 ARHGEF7 ARPC3 ARRB1 ASIC2 ASPH ASPHD1 ASS1 ATP6V0A1 ATP6V0E1 ATP6V1A ATXN7L3 AUTS2 B2M B4GALNT1 BCR BEGAIN BLVRA BLVRB BMP3 BRSK1 BRSK2 BSN BST2 BTN3A2 BTN3A3 BTRC C1GALT1C1 C1R C1S CACNA1A CACNA1B CACNA1D CACNA1E CACNA1H CACNA2D1 CACNA2D2 CACNA2D3 CACNB1 CACNB2 CACNB3 CACNG2 CACNG4 CACNG8 CALCOCO2 CAMK2A CAMK2B CAMK4 CASP6 CASP7 CAST CASTOR2 CAT CAVIN1 CBFA2T3 CBLN1 CBLN2 CCDC120 CD151 CD44 CD63 CD8A CDH3 CDK2AP1 CDK5R1 CEP170 CHAMP1 CHCHD2 CHD3 CHD5 CHGA CHGB CHMP1B CHRM2 CHRNA3 CHRNA4 CHRNB2 CKMT1A CKMT1B CLCN6 CNTN1 CNTN2 CNTNAP2 COA4 COL22A1 COL25A1 COL26A1 COL8A2 CPT1C CRTAP CRYAB CSPG4 CTBS CTNNA1 CTSB CTSL CTTNBP2 CXCL12 CYFIP2 DAAM1 DAB2IP DAD1 DCC DCX DDC DDIT4 DDX60 DECR1 DGKE DHRS3 DHRS4 DIAPH3 DISP2 DLG2 DLG3 DLG4 DLGAP2 DLGAP3 DMTN DMXL2 DNAJC5 DNAJC6 DNASE2 DNM1 DNMT3B DOCK3 DOCK4 DPF1 DPM1 DPYD DUSP4 DUSP8 ECI2 EEF1A1 EEF1A2 EEF1D EFEMP2 EFNA3 EFNA5 EFR3B EIF3D EIF3E EIF4G2 ELMO1 ENTPD6 ENY2 EPB41 EPB41L1 EPHA5 EPHA8 ERBB4 ERC1 ESRRG EYA4 FAAH FAIM2 FAS FGF12 FNIP2 FOXP2 FRS3 FUT1 FUT9 FZD8 GABBR1 GABRA1 GABRA2 GABRA3 GABRB1 GABRB3 GABRG2 GALK1 GALM GBA2 GBP1 GBP2 GCNT1 GFAP GIT1 GJA1 GLB1 GNAL GNAO1 GNAZ GNG12 GNG2 GNG3 GNG5 GOT2 GPC2 GPX1 GRIA2 GRIA4 GRID2 GRIK1 GRIN1 GRIN2B GRIN2D GRIN3A GRIP1 GRK2 GRK3 GRK6 GRM1 GRM4 GRM5 GRM7 GSK3A GSTK1 GSTO1 GSTP1 GUCY1A2 GUCY1B1 HADHB HAP1 HCN2 HCN4 HDAC1 HDAC4 HECW1 HEXB HFE HK2 HKDC1 HLA-A HLA-B HLA-C HLA-DMA HLA-E HMG20B HMGCL HMGCLL1 HOMER1 HOMER2 HS3ST2 HS3ST4 HS3ST5 HS6ST1 HS6ST3 HSPA12A HSPB8 IFI35 IFI44 IFI6 IFIH1 IFNGR1 INPP4A INPP5E IQSEC1 IRF1 IRF7 ISG15 ITGA2 ITGA6 ITGB5 JAG2 JOSD2 JUP KALRN KCNB1 KCNC1 KCND2 KCNIP1 KCNJ11 KCNQ3 KIAA1549 KIDINS220 KIF3A KIF3C KIF5A KIF5C KIT KLC1 KLC2 KRAS KSR1 L1CAM LAMP2 LAP3 LEFTY2 LGALS3 LIN7C LINGO1 LMOD1 LOX LPCAT4 LRFN2 LRFN5 LRP2 LRRTM1 LRRTM3 LRRTM4 MADD MAGT1 MAP2 MAPK8IP2 MAPK8IP3 MAPRE3 MAPT MARCKS MARK1 MAT2B MCF2L MCUB MGAT3 MGAT4A MGAT5 MGAT5B MICU3 MITF MMP14 MMP24 MOB1A MPP2 MR1 MRPL33 MRPL51 MRPL54 MVB12B MX1 MYL6 MYO5A NAPB NAPG NBEA NCAM1 NDST3 NDST4 NECAP1 NECAP2 NECTIN1 NEFM NEK7 NEO1 NEURL1 NFE2L2 NLK NMI NRG3 NRXN1 NRXN2 NSF NUDT5 NUP37 NXPH1 OAS1 OAS3 OBSCN OPRM1 OST4 OTUD7A P4HA1 PACSIN1 PACSIN3 PAFAH1B1 PAK1 PAK3 PAK5 PARP9 PCGF5 PCLO PCOLCE PDCD4 PDE10A PDE1B PDE3A PDE4A PDE4B PDGFRA PDPN PEX5L PHLPP1 PI4KA PICK1 PIK3C2B PIP4K2B PIPOX PLAAT3 PLCD1 PLCH2 PLIN3 PLPP1 PLPPR2 PLPPR3 PLXNC1 PODXL2 POGZ POLE POLR2L POLR3A PPARGC1A PPFIA2 PPFIA3 PPM1E PPP1R13B PPP1R9B PPP2R2B PPP2R2C PPP2R5B PPP3CB PRDX1 PRDX6 PREX1 PRKAR2B PRKCB PRKCE PRKCZ PRKD1 PRPS1 PRRT2 PSMB1 PSMB8 PSMD9 PSME1 PTCH1 PTPRD PTPRO PTPRS RAB13 RAB27B RAB3A RAB3C RAC3 RACK1 RAMP1 RAPGEF1 RAPGEF4 RASGRP2 RBFOX3 RCAN2 RELN RERE RETSAT REV3L RFXANK RGMB RGS10 RGS17 RGS7 RGS7BP RGS8 RHOA RHOC RHOU RIMBP2 RIMS1 RIMS2 RNASEH2B RNASEH2C RNASEL RND1 RPL10A RPL11 RPL13 RPL13A RPL17 RPL23 RPL23A RPL26 RPL27 RPL27A RPL29 RPL3 RPL31 RPL35A RPL36 RPL36A RPL36AL RPL37 RPL4 RPL6 RPL7 RPLP0 RPS12 RPS15A RPS17 RPS18 RPS19 RPS20 RPS23 RPS27 RPS27A RPS27L RPS3 RPS6 RRAS RUNX1T1 RYK RYR1 RYR2 RYR3 S100A10 S100A13 SAP30 SAT1 SAV1 SCG2 SCN2A SCN3A SCN3B SCP2 SDC4 SDCBP SDHD SEC61A2 SEMA3F SEPTIN10 SEPTIN5 SEPTIN6 SEZ6L SEZ6L2 SGCE SHANK1 SHANK2 SHB SHC3 SHH SHISA9 SIK3 SIX2 SLC1A6 SLC25A20 SLC27A2 SLC8A2 SLC8A3 SLIT1 SLITRK1 SLITRK3 SLX4 SMARCA4 SMPD3 SNAP25 SNAP91 SNCA SNX3 SNX5 SPIRE2 SPOCK3 SPRED3 SPTAN1 SPTB SPTBN2 SPTBN4 SRCIN1 SRD5A1 SRGAP3 SRRM4 SSPN SSR2 SSR3 ST8SIA2 STK3 STRIP1 STX1A STX1B STXBP1 STXBP5L SUCLG2 SUPT4H1 SV2A SWI5 SYN1 SYN2 SYN3 SYNJ1 SYP SYT1 SYT2 SYT5 TAC1 TACR1 TACR3 TAP1 TAX1BP3 TBC1D1 TBKBP1 TERF2 TFAP2B THSD1 THSD7A THSD7B TIMM8B TMED5 TMOD1 TMOD2 TNC TNFRSF21 TNRC6C TPST2 TRADD TRAK1 TRAM1 TRIM3 TRIP10 TRPV1 TSPAN7 TSPO TSPOAP1 TTN TUB TUBB2A TUBB3 TUBB4A TXNIP TYMP UNC13A UNC5A UNC5C UNC5D UNC79 UNC80 USP22 VAMP2 VAMP3 VANGL2 VASH2 VIM WASF1 WDR7 WNK3 WNT4 WNT7B XYLT1 YWHAG YWHAH ZBTB16

Column: 41598_2025_89334_MOESM2_ESM.xlsx-neuron-shared_name
Genes (85): APBA1 BST2 CACNA2D1 CACNG2 CACNG4 CACNG8 CAMK2A CAMK2B CAT DHRS4 DLG3 DLG4 ECI2 EEF1A1 EPB41L1 GBP2 GRIA2 GRIA4 GRIN1 GRIN2B GRIN2D GRIN3A GRIP1 GSTK1 HLA-A HLA-B HLA-C HLA-E HMGCL IFI35 IFI6 IRF1 IRF7 ISG15 KRAS MX1 OAS1 OAS3 PICK1 PIPOX PSMB8 RACK1 RNASEL RPL10A RPL11 RPL13 RPL13A RPL17 RPL23 RPL23A RPL26 RPL27 RPL27A RPL29 RPL3 RPL31 RPL35A RPL36 RPL36A RPL36AL RPL37 RPL4 RPL6 RPL7 RPLP0 RPS12 RPS15A RPS17 RPS18 RPS19 RPS20 RPS23 RPS27 RPS27A RPS27L RPS3 RPS6 SCP2 SLC27A2 SNAP25 STXBP1 SYN3 SYT1 VAMP2 VAMP3

Column: 41598_2025_89334_MOESM2_ESM.xlsx-NPC-shared_name
Genes (27): ADAMTS14 ADAMTS3 ADAMTSL1 BCL6 CCND1 COL1A1 COL4A1 COL4A4 COL5A1 COL5A2 COL6A2 GBP2 IFITM1 IFITM3 IRF1 IRF9 ITGAV ITGB3 JUNB POU2F1 SDC1 SEMA5B STAT3 THBS2 THSD1 THSD4 TWIST1

Column: 41598_2025_89334_MOESM5_ESM.xlsx-GADD45G-fromNode
Genes (44): ACAP1 ADGRG3 AGBL4 AKR7A3 ALDOC APCDD1 APOE ATP6V1E2 BAD BBS2 BCAN C18orf32 CAMK2G CCDC191 CCDC24 CCDC30 CCDC40 CFAP221 CFAP36 CFAP46 CHST6 CLBA1 CMPK2 CRBN CRIP3 CSGALNACT1 DALRD3 DBNDD2 DGLUCY DNAAF4 DNAH6 EEPD1 EFCAB7 EGFL6 ENPP3 FAM149B1 FAM163B FBXO15 FBXW9 FHAD1 GABARAPL2 GADD45G IFT38 ODAD3

Column: 41598_2025_89334_MOESM5_ESM.xlsx-GADD45G-toNode
Genes (74): GADD45G GLIPR1L2 GLUD1 GPR135 GPR83 GRIN2A HPR IGBP1 ING4 KCNIP2 KIAA0319 KNDC1 LRRC3B LYRM1 MACROD1 MAGEH1 MANSC1 MASP1 MFNG MOK MRNIP MXI1 NEU4 NEURL1B NKAIN4 NMNAT3 NNAT NPB NPPA NRL ODAD4 PEX11A PRDM16 PRELP PROKR2 PRR5L PTH2R RGS22 RNF32 RPH3A RSPH9 S1PR1 SCHIP1 SDHAF4 SELENOW SERTM1 SH2D6 SLC25A53 SLC27A5 SMDT1 SMOC1 SPATA6L SPATA7 TC2N TCEA2 TEKT2 THRA TLE2 TMEM163 TMEM17 TMEM176B TMIE TPPP TTC21A USP2 YPEL4 ZBED8 ZBTB7C ZMAT1 ZNF214 ZNF32 ZNF658 ZSCAN18 ZSCAN31

Column: 41598_2025_89334_MOESM5_ESM.xlsx-CNTNAP2-toNode
Genes (1675): ARK2C BLTP1 BLTP3B BRD10 CNTNAP2 CNTNAP4 CNTNAP5 COCH COL11A2 COL19A1 COL26A1 COL28A1 COL7A1 CORO1A CORO2A COX18 COX6B2 CPEB3 CPLANE1 CPNE5 CPNE7 CPXM2 CR2 CRACD CRB3 CREG2 CRHR1 CRMP1 CRP CRTAC1 CRTC1 CRY2 CRYGA CSMD1 CSMD3 CSRNP2 CSRNP3 CTC1 CTIF CTNND2 CTSS CTTNBP2 CTU1 CTXN2 CTXN3 CXADR CXCL10 CXCR4 CXXC4 CYBB CYFIP2 CYP24A1 CYP26B1 CYP2C8 CYP2D6 CYP2D7 CYP4A22 CYP4X1 CYP4Z1 CYRIA CYSRT1 DAAM1 DACH1 DACH2 DACT3 DBX1 DCAF12L2 DCAF4L2 DCC DCDC2C DCLK2 DCLK3 DCTN4 DCX DDC DDHD1 DDX25 DDX6 DENND1C DENND5B DENND6B DGAT2 DGCR6 DGKB DGKD DGKE DGKG DGKI DHH DHRS13 DIRAS1 DIRAS2 DISP2 DLG2 DLG4 DLGAP1 DLGAP2 DLGAP3 DLK2 DLL4 DMRTC1B DMTN DMXL2 DNAI2 DNAJB5 DNAJC12 DNAJC18 DNAJC27 DNAJC5 DNAJC5G DNAJC6 DNASE1 DNASE1L2 DNER DNM1 DNM3 DOC2A DOC2B DOCK3 DOCK4 DOK4 DOK6 DOP1A DPF1 DPP10 DPY19L2 DPYSL2 DRD1 DRD2 DRD5 DRICH1 DRP2 DSCAM DTNB DTX1 DTX3 DTX4 DUSP19 DUSP26 DUSP8 DUSP9 DZIP1 DZIP3 EEF1A2 EEF1AKMT4-ECE2 EEIG2 EFCAB5 EFNA2 EFNA3 EFNB3 EFR3B EGF EID2B EIF4E1B ELAPOR1 ELAVL2 ELAVL3 ELAVL4 ELF3 ELFN2 ELMO1 ELOVL4 ELOVL7 EML5 ENC1 ENDOG ENDOV ENHO ENO2 EPB41L4B EPHA10 EPHA4 EPHA5 EPHA7 EPHA8 EPHB1 EPHB6 EPM2A EPM2AIP1 EPPK1 ERBB4 ERC2 ERFL ERICH5 ESRP1 ESRRG ETFB ETNK2 EVI5L EVL EVX1 EVX2 F12 F2 F8A3 FA2H FAAH FAIM2 FAM110B FAM117B FAM124A FAM131B FAM131C FAM133A FAM149A FAM156B FAM163A FAM169A FAM171A2 FAM185A FAM209A FAM219A FAM222A FAM228A FAM234B FAM241B FAXC FBLL1 FBN3 FBXL16 FBXL20 FBXO21 FBXO27 FBXO30 FBXO41 FBXW10 FBXW12 FCGBP FCHO1 FCHSD2 FCRLB FEM1B FGD1 FGD2 FGD4 FGD5 FGF12 FGF13 FGF14 FGF17 FGF9 FIG4 FKBP1B FLRT1 FNBP1L FNDC10 FNDC5 FOXD4 FOXD4L1 FOXD4L4 FOXD4L5 FOXD4L6 FOXO6 FOXP2 FRAT1 FRMPD1 FRMPD4 FRRS1L FRS3 FRY FSCN3 FSD1 FSD1L FSD2 FSIP2 FSTL4 FSTL5 FUT1 FUT7 FUT9 FXYD1 FXYD6 FXYD6-FXYD2 FXYD7 GAB2 GABBR1 GABBR2 GABRA2 GABRA5 GABRA6 GABRB1 GABRB3 GABRG1 GABRG2 GAD1 GALNT13 GALNT8 GALNT9 GALNTL6 GALR1 GAP43 GAREM2 GARIN5A GARNL3 GATD3 GCH1 GCNT2 GCNT3 GCSAML GDAP1 GDAP1L1 GDF9 GDI1 GDPD1 GFOD1 GFOD2 GFY GIT1 GJC2 GJD2 GK5 GKAP1 GLB1L3 GLIS1 GLRA1 GLRA2 GLRA3 GLRB GLS2 GMIP GNA14 GNAI1 GNAL GNAO1 GNAQ GNAZ GNG13 GNG2 GNG3 GNG4 GNG8 GOLGA6L2 GOLGA6L4 GOLGA7B GOLT1A GP1BB GP6 GPATCH2 GPC2 GPHN GPHRB GPLD1 GPR137C GPR139 GPR149 GPR151 GPR153 GPR156 GPR173 GPR21 GPR22 GPR27 GPR35 GPR45 GPR52 GPR61 GPR85 GPR88 GPRASP2 GPRIN1 GPRIN2 GPRIN3 GPSM1 GRAMD1B GREM2 GRIA2 GRIA4 GRID2 GRID2IP GRIK1 GRIK2 GRIN2B GRIN2D GRIN3A GRIP1 GRIP2 GRK1 GRK3 GRK4 GRK7 GRM1 GRM2 GRM4 GRM5 GRM7 GSC2 GSTA4 GUCA1B GUCY1B1 GUCY2D GVQW3 GZMM HAP1 HAPLN2 HAPLN4 HCN2 HCN3 HCN4 HCRTR1 HCRTR2 HDAC4 HDGFL3 HEATR4 HEATR5B HECA HECTD4 HECW1 HECW2 HERC1 HERC3 HES5 HES6 HES7 HEXIM2 HGFAC HID1 HIF3A HINT3 HIP1R HK3 HMGCLL1 HOOK1 HOOK2 HPCAL1 HPCAL4 HPGD HRH3 HS3ST4 HS3ST5 HS6ST2 HSDL1 HSF4 HSF5 HSFX1 HSFY1 HSPA12A HTR1B HTR1E HTR2C HTR4 HTR5A HTR6 HYAL1 HYCC2 ICA1 ICA1L IDI2 IFIT5 IGFALS IGLON5 IGSF10 IGSF22 IGSF3 IL10RA IL17RB IL1RAPL1 IL1RAPL2 IMPG2 INA INO80D INPP5J INSM1 INSR INSYN1 INSYN2A IPMK IQCE IQCN IQSEC1 IQSEC3 IRF5 IRGQ IRS4 IRX1 IRX5 IRX6 ITGA2B ITIH4 JAG2 JAK2 JAKMIP1 JAKMIP2 JAKMIP3 JPH3 JPH4 KALRN KANTR KAT6B KBTBD11 KBTBD6 KBTBD7 KCNA2 KCNA3 KCNAB1 KCNAB2 KCNB1 KCNB2 KCNC1 KCNC2 KCNC3 KCNC4 KCND2 KCNE2 KCNH2 KCNH4 KCNH5 KCNH6 KCNH7 KCNH8 KCNIP1 KCNIP4 KCNJ11 KCNJ3 KCNJ9 KCNK1 KCNK3 KCNK7 KCNK9 KCNMB2 KCNMB4 KCNQ3 KCNS2 KCNV1 KCTD13 KCTD16 KCTD2 KCTD7 KCTD8 KEL KHDC3L KHDRBS2 KHK KIAA0408 KIAA0513 KIAA0930 KIAA1549L KIF1A KIF1B KIF21A KIF21B KIF26B KIF3A KIF3C KIF5A KIF5C KIFC2 KIRREL3 KIT KLC1 KLC3 KLF12 KLF15 KLHDC10 KLHL1 KLHL12 KLHL13 KLHL15 KLHL2 KLHL22 KLHL25 KLHL32 KLHL35 KLHL41 KLK14 KLKB1 KPNA5 KRABD2 KRT222 KRTAP5-9 KSR2 L1CAM L3MBTL1 LANCL2 LANCL3 LBH LETM2 LGI3 LGI4 LHFPL4 LHFPL5 LHX1 LHX4 LHX5 LHX9 LIN7A LIN7B LINC02210-CRHR1 LINGO1 LINGO2 LMBR1 LMBR1L LMO1 LMO3 LMTK3 LNX1 LOC102724197 LONRF3 LPA LPCAT4 LRATD1 LRCH2 LRFN1 LRFN2 LRFN4 LRFN5 LRIT3 LRP11 LRP2 LRP3 LRRC24 LRRC26 LRRC37B LRRC49 LRRC4C LRRC56 LRRC63 LRRC66 LRRC73 LRRC75A LRRC8B LRRC8D LRRD1 LRRTM1 LRRTM2 LRRTM4 LRTM2 LSAMP LSM11 LSMEM1 LVRN LYPD3 LYPD5 LYSMD1 LZTS3 MADD MAGEA9B MAGEC3 MAGED4 MAGED4B MAGEE1 MAGEL2 MAL2 MANEAL MANSC4 MAP1B MAP2 MAP3K10 MAP3K21 MAP3K9 MAP6 MAP7D2 MAPK13 MAPK4 MAPK8 MAPK8IP1 MAPK8IP2 MAPK8IP3 MAPK9 MAPKBP1 MAPRE3 MAPT MARCHF1 MARCHF11 MARCHF4 MARK1 MARK4 MAST1 MAST2 MATCAP1 MATCAP2 MATK MATN1 MB21D2 MBLAC2 MC4R MCF2 MCF2L MCF2L2 MESP1 MFSD6 MGAM2 MGAT3 MGAT4A MGAT4C MGAT5 MGAT5B MIA MICU3 MINAR1 MINAR2 MISP MKRN1 MKRN3 MLLT11 MMD MMD2 MMP24 MOAP1 MORC3 MORN1 MORN4 MPP2 MPP3 MPPED2 MPV17L MRFAP1L1 MSANTD1 MSANTD3-TMEFF1 MSANTD4 MSMO1 MSS51 MT1M MTCL2 MTCL3 MTMR4 MTMR7 MTMR9 MTSS1 MTURN MTUS1 MTUS2 MUC13 MVB12B MYADML2 MYCBP2 MYH7 MYH7B MYO15A MYO16 MYO18A MYO18B MYO5A MYO7A MYT1 MYT1L N4BP3 NAA30 NACAD NAIP NALF2 NANOS1 NANOS3 NAP1L2 NAP1L3 NAP1L5 NAPB NAPG NAPSA NAT16 NAV3 NBEA NBPF20 NCAM1 NCAN NCR3LG1 NDST3 NDST4 NDUFA5 NDUFAF6 NEB NECAP1 NEGR1 NEURL1 NEXMIF NFIL3 NGB NGRN NHLH2 NIPSNAP3B NKAIN1 NKAIN2 NKPD1 NLGN3 NLRP3 NMBR NMNAT2 NMUR1 NOD2 NOL4 NOVA1 NOVA2 NOXO1 NPAS3 NPAS4 NPBWR1 NPFFR2 NPIPB6 NPIPB7 NPIPB9 NPM2 NPTXR NR2E3 NREP NRG2 NRG3 NRN1 NRXN1 NRXN2 NRXN3 NSG1 NSG2 NT5C1A NT5M NTN3 NUDT10 NUDT11 NUDT3 NUTM2B NUTM2F NWD2 NXPH1 NXPH3 NYAP1 NYAP2 OC90 OCM OGDHL OLFM2 OLFM3 ONECUT2 OPA1 OPCML OPHN1 OPN1SW OPRL1 OPRM1 OR13A1 OR1D2 OR1F1 OR2AG2 OR52I1 ORC4 OTOA OTOF OTOL1 OTUD7A OVGP1 P2RX3 P2RX5 PABPC1L2A PABPC1L2B PABPC5 PABPN1L PACS2 PACSIN1 PAFAH1B1 PAG1 PAIP2B PAK3 PAK5 PAK6 PANK3 PARD6A PARP6 PAX1 PBX1 PBX3 PBX4 PCBP4 PCDH10 PCDH11X PCDH11Y PCDH17 PCDH9 PCDHA2 PCDHA4 PCDHA8 PCLO PCSK2 PCYT1B PDE10A PDE4A PDE4C PDE4D PDE7B PDIA2 PDIK1L PDYN PDZD4 PDZD7 PDZD9 PDZRN4 PEG10 PELI3 PENK PFKFB1 PGM2L1 PHACTR1 PHACTR3 PHYHIP PIANP PICK1 PID1 PIGX PIK3R1 PIK3R3 PIP4K2B PIP5KL1 PITHD1 PITPNC1 PITPNM1 PIWIL2 PJA1 PKD1L1 PKHD1L1 PKIA PKP3 PLA2G4B PLCH2 PLCL1 PLCL2 PLCXD2 PLD6 PLEKHA1 PLGLB1 PLIN1 PLIN4 PLK5 PLPPR1 PLPPR3 PLPPR5 PLXDC1 PLXNA4 PLXNC1 PMS2 PNCK PNLDC1 PNMA2 PNMA3 PNMA5 PNMA6A PNMA6F PNMA8A PNMA8B PNMA8C PNMT PNPLA1 PNPLA5 PODXL2 POLB POU3F1 POU4F3 POU6F1 POU6F2 PPARGC1A PPFIA2 PPFIA3 PPM1J PPM1L PPP1R13B PPP1R1A PPP1R26 PPP1R3F PPP1R9A PPP2R2B PPP2R2C PPP2R3A PPP2R5B PPP3CB PRAM1 PRDM8 PRICKLE4 PRKACB PRKAR1B PRKAR2B PRKCB PRKCE PRKCG PRKCZ PROC PROM2 PRR36 PRR4 PRR5-ARHGAP8 PRRT1 PRRT2 PRRT4 PRSS3 PRSS36 PRSS8 PSD PSD2 PSEN2 PTCH2 PTCHD1 PTGDR2 PTGES3L PTPN4 PTPN5 PTPRN PTPRN2 PTPRR PTPRS PTS PURG PYDC1 PYGO1 PYY QRICH2 R3HDM2 RAB11FIP2 RAB11FIP4 RAB15 RAB25 RAB26 RAB33A RAB39B RAB3A RAB3B RAB3C RAB40A RAB6B RAB6C RAB6D RAB9B RABEP1 RABGAP1L RAC3 RAD51AP2 RAD9B RADIL RADX RALGAPA1 RALGPS1 RALYL RAMP2 RANBP6 RAP1GAP RAP1GAP2 RAPGEF1 RAPGEF4 RASA4 RASA4B RASAL1 RASAL3 RASD2 RASGEF1B RASGEF1C RASGRF1 RASGRP2 RBFOX2 RBFOX3 RBM11 RBM44 RBP4 RBP5 RBSN RCAN2 RCBTB2 RDH12 RDH16 REEP1 RELL2 REM2 REV3L RFK RFPL2 RFX3 RGMA RGMB RGPD3 RGPD8 RGS17 RGS7 RGS7BP RGS8 RHBDL3 RHCG RHOT1 RHOU RIC3 RICTOR RIMBP2 RIMKLA RIMS1 RIMS2 RIMS3 RIMS4 RIPPLY2 RIT2 RLF RND1 RND2 RND3 RNF103-CHMP3 RNF112 RNF152 RNF157 RNF19B RNF208 RNF227 RNF39 ROBO2 RPAP2 RPP25 RPRD1A RPRM RPS6KA6 RPS6KL1 RSBN1 RTBDN RTL1 RTL9 RTN1 RTN4R RTN4RL1 RTN4RL2 RTP1 RTP5 RUFY3 RUNDC3A RUNDC3B RUNX1T1 RYR1 RYR2 RYR3 SAMD10 SAMD12 SAMD14 SARM1 SATL1 SAXO5 SBF1 SBK1 SCAI SCAMP1 SCAMP5 SCAND3 SCAPER SCD5 SCG2 SCG3 SCML4 SCN2A SCN3A SCN3B SCN4A SCN7A SCNN1B SCNN1G SCRT1 SCTR SDCBP2 SDR16C5 SDR9C7 SEC11C SEC14L5 SEC31B SEC61A2 SEMA3F SEMA4A SEMA6B SEMA6C SEPTIN1 SEPTIN12 SEPTIN3 SEPTIN4 SEPTIN5 SEPTIN6 SERINC4 SERP2 SERPINI1 SERTM2 SETBP1 SEZ6 SEZ6L2 SFMBT2 SFRP5 SFTPA2 SFTPD SGIP1 SGSM1 SH2B2 SH2D3C SH2D4B SH2D5 SH3GL2 SH3GL3 SHANK1 SHANK2 SHANK3 SHD SHF SHISA7 SHISAL1 SHISAL2A SHROOM2 SHTN1 SIAH3 SIDT1 SIGLEC1 SLA2 SLC10A4 SLC10A5 SLC12A5 SLC12A6 SLC16A14 SLC17A6 SLC17A7 SLC17A8 SLC18B1 SLC1A1 SLC1A4 SLC22A1 SLC22A14 SLC24A3 SLC25A14 SLC25A25 SLC25A27 SLC25A36 SLC25A41 SLC27A2 SLC30A10 SLC34A2 SLC35E2B SLC35F4 SLC35G5 SLC37A1 SLC39A2 SLC45A2 SLC4A10 SLC4A3 SLC4A5 SLC4A8 SLC5A11 SLC5A2 SLC5A7 SLC6A1 SLC6A11 SLC6A12 SLC6A15 SLC6A20 SLC6A7 SLC7A14 SLC7A4 SLC7A9 SLC8A2 SLC8A3 SLC9A6 SLC9B1 SLC9B2 SLCO5A1 SLFNL1 SLIT1 SLITRK1 SLITRK2 SLITRK3 SLITRK4 SLITRK5 SLX4IP SMAP2 SMARCD3 SMIM10L2A SMIM10L2B SMIM13 SMIM17 SMIM18 SMIM32 SMIM38 SMIM45 SMIM8 SMPD3 SMYD1 SNAP25 SNAP91 SNCB SNCG SNPH SNX10 SNX22 SNX30 SNX32 SNX4 SOBP SOCS7 SOWAHA SOX14 SOX4 SP4 SPAG4 SPAST SPATA25 SPDEF SPDYE1 SPDYE16 SPDYE18 SPDYE8 SPIN1 SPIN3 SPINT1 SPINT2 SPIRE2 SPNS2 SPOCK3 SPPL2C SPTB SPTBN2 SPTBN4 SRCIN1 SRGAP3 SRPK3 SRRM3 SRRM4 SRSF12 SS18L1 SSBP2 SSTR1 SSTR2 ST18 ST3GAL5 ST3GAL6 ST6GAL2 ST8SIA1 ST8SIA2 ST8SIA3 ST8SIA6 STAT4 STAU2 STC1 STH STK31 STK32A STK32B STKLD1 STMN2 STMN3 STMN4 STOX2 STRBP STRC STRIP1 STUM STX1A STX1B STXBP1 STXBP5L STYK1 SULT4A1 SUSD4 SV2A SVOP SYCP2L SYN1 SYN2 SYN3 SYNGR1 SYNGR3 SYP SYT1 SYT13 SYT16 SYT2 SYT3 SYT4 SYT5 SYT7 SYT9 TAB3 TAC1 TACR3 TAFA1 TAFA2 TAFA4 TAGLN3 TAL1 TAOK3 TAS1R3 TAS2R4 TAS2R5 TBC1D12 TBC1D14 TBC1D24 TBC1D30 TBC1D8 TBC1D9 TBCC TBX6 TCAP TCEAL2 TCEAL5 TCEAL6 TCEAL7 TCF20 TCHH TDRD6 TECTA TECTB TENM1 TENT4B TERF2IP TESK1 TEX38 TFPI TFR2 TGM1 THAP2 THBS4 THSD7A TIGD3 TIGIT TLCD3B TLR10 TLR9 TLX1 TM2D3 TMC2 TMCC2 TMCC3 TMEFF1 TMEFF2 TMEM130 TMEM143 TMEM145 TMEM14A TMEM150C TMEM151A TMEM151B TMEM161B TMEM170B TMEM179 TMEM196 TMEM229A TMEM240 TMEM266 TMEM271 TMEM272 TMEM35A TMEM63C TMEM74 TMEM74B TMEM91 TMOD2 TMTC4 TNKS TNNI1 TNR TNRC6C TOMM40L TPO TPTE2 TPTEP2-CSNK1E TRAPPC2 TRAPPC3L TRAPPC9 TRIM2 TRIM3 TRIM36 TRIM37 TRIM46 TRIM47 TRIM49 TRIM66 TRIM67 TRIM7 TRIM72 TRIM9 TRIO TRMT9B TRO TRPC5 TRPC7 TRPM2 TRPM3 TRPV1 TRPV6 TRUB1 TSHZ2 TSPAN13 TSPAN7 TSPOAP1 TSPYL4 TTBK1 TTBK2 TTC3 TTC9 TTC9B TTLL13 TTN TTYH1 TTYH2 TUB TUBA1A TUBA8 TUBB2A TUBB2B TUBB3 TUBB4A UBAP1L UBASH3B UBE2QL1 UBXN10 UBXN2B ULK2 UNC119 UNC13A UNC5A UNC5D UNC79 UNC80 UROC1 USH1G USP11 USP27X USP31 USP35 USP43 USP6 UTP14C VAMP2 VASH2 VAT1L VCX VHL VHLL VMA21 VMO1 VPS33B VPS37D VPS50 VPS9D1 VSNL1 VSTM2A VSTM2B VSTM2L VSX2 VWA5B2 VWC2 VWC2L WDR37 WDR47 WDR7 WDR97 WEE2 WFDC5 WNK2 WNT10B WNT4 WNT7A WNT8A WSB2 XK XKR4 XKR7 YBX2 YJEFN3 YPEL1 YWHAG YWHAH ZBTB3 ZBTB44 ZBTB46 ZBTB6 ZBTB8B ZC2HC1A ZC3H12C ZC3H6 ZCCHC12 ZCCHC18 ZDHHC11B ZDHHC17 ZDHHC21 ZDHHC22 ZFP1 ZFP14 ZFP2 ZFP28 ZFP30 ZFP37 ZFP69 ZFP82 ZFR2 ZFYVE9 ZG16 ZGLP1 ZMIZ1 ZMIZ2 ZNF10 ZNF112 ZNF133 ZNF136 ZNF14 ZNF157 ZNF165 ZNF177 ZNF189 ZNF229 ZNF23 ZNF25 ZNF250 ZNF284 ZNF285 ZNF292 ZNF296 ZNF30 ZNF304 ZNF324 ZNF324B ZNF329 ZNF33A ZNF33B ZNF34 ZNF382 ZNF385B ZNF385C ZNF397 ZNF398 ZNF417 ZNF418 ZNF420 ZNF428 ZNF429 ZNF445 ZNF454 ZNF461 ZNF467 ZNF471 ZNF490 ZNF491 ZNF492 ZNF493 ZNF501 ZNF510 ZNF512 ZNF521 ZNF527 ZNF528 ZNF534 ZNF536 ZNF540 ZNF547 ZNF554 ZNF559-ZNF177 ZNF568 ZNF578 ZNF583 ZNF606 ZNF608 ZNF611 ZNF613 ZNF624 ZNF630 ZNF641 ZNF644 ZNF653 ZNF667 ZNF675 ZNF697 ZNF704 ZNF709 ZNF711 ZNF713 ZNF737 ZNF761 ZNF770 ZNF772 ZNF776 ZNF782 ZNF793 ZNF8 ZNF804B ZNF821 ZNF835 ZNF836 ZNF84 ZNF845 ZNF853 ZNF879 ZNF883 ZNRF1 ZNRF4 ZRANB1 ZSCAN23 ZSWIM5 ZXDB ZYG11B
